Paper: PMC5872750
Gene lists read by software from the paper's tables and supplementary files (Rummagene). Names were converted to human gene symbols, whatever the organism studied; row order is not kept.

Column: nutrients-10-00332-s001.docx-0-Gene
Caption: Click here for additional data file
Genes (5): APOA1, CCL2, ACTB, CBS, MTR

Column: nutrients-10-00332-s001.docx-1-Gene
Caption: Click here for additional data file
Genes (7): ABCA1, DDIT3, GNMT, ABCG5, BHMT, CYP7A1, APOA2

Column: nutrients-10-00332-s001.docx-1-Gene_1
Caption: Click here for additional data file
Genes (6): PEMT, HMGCR, SCARB1, LDLR, LCAT, ACTB

Column: nutrients-10-00332.nxml--Hepatic_Gene_Expression_mRNA
Caption: levels of genes involved in cholesterol metabolism and serum GPT levels are listed in **Table 3**  Correlation between serum GPT level and hepatic expressions of genes related to cholesterol metabolismABCA1ABCG5LCATLDLRLXRαSRB1
Genes (5): LDLR, SCARB1, ABCA1, LCAT, ABCG5
